Paper: PMC12146582
Source: Rummagene, which extracts columns of genes from supplementary tables. Genes are given as human symbols even where the study used another organism, and not in the table's order.

Column: JCSM-16-e13845.nxml-TABLE_1-Upstream_regulator
Genes (18): ESRRA, GATA6, IGF1R, IL4, IL6, INSR, KDM5A, MEF2C, MYC, NRG1, OSM, PPARGC1A, PPARGC1B, RB1, RICTOR, SMTNL1, TGFB1, TSC2

Column: JCSM-16-e13845-s001.xlsx-Sheet1-Protein
Genes (610): A2M, AAMDC, ACADM, ACADS, ACADVL, ACAT1, ACO2, ACOT1, ACP1, ACSL1, ACTA1, ACTA2, ACTB, ACTBL2, ACTN1, ACTN2, ACTN3, ACTN4, ACTR2, ACTR3, ACYP2, ADH1B, ADH5, ADPRHL1, ADSL, ADSS1, AGL, AHNAK, AHSG, AIFM1, AK1, AK3, AKR1A1, AKR1B1, AKR1C2, AKR1C3, ALB, ALDH1A1, ALDH1B1, ALDH4A1, ALDH9A1, ALDOA, AMBP, AMPD1, ANXA1, ANXA2, ANXA5, ANXA6, AOC3, AP1B1, APCS, APMAP, APOA1, APOA4, APOB, APOBEC2, APOE, APOOL, ARF3, ARHGDIA, ARHGDIB, ARL6IP5, ASPN, ATL3, ATP1A2, ATP1B1, ATP2A1, ATP5F1A, ATP5F1B, ATP5F1C, ATP5F1D, ATP5F1E, ATP5MC3, ATP5MF-PTCD1, ATP5MG, ATP5MJ, ATP5PB, ATP5PD, ATP5PF, ATP5PO, AZGP1, BAG3, BANF1, BCL2L13, BGN, BIN1, BLVRB, C3, CA1, CA3, CAB39, CACNA1S, CACNA2D1, CACNB1, CALD1, CALR, CAMK2B, CAMK2D, CAND2, CANX, CAP1, CAP2, CAPN1, CAPN2, CAPN3, CAPNS1, CAPZA2, CAPZB, CASQ1, CASQ2, CAV1, CAVIN1, CBR1, CCT2, CCT3, CCT4, CCT5, CDC42, CFD, CFH, CFL1, CFL2, CHCHD3, CISD1, CKB, CKM, CKMT2, CLIC1, CLIC4, CLTC, CLU, CMBL, CMPK1, CMYA5, COL14A1, COL15A1, COL18A1, COL1A1, COL1A2, COL6A1, COL6A2, COL6A3, COQ5, COQ8A, COQ9, CORO6, COX4I1, COX5A, COX5B, COX6B1, COX6C, COX7A1, COX7B, COX7C, COXFA4, CP, CPA3, CPT1B, CRAT, CS, CSE1L, CSRP1, CSTB, CTSD, CTSG, CYB5R3, CYC1, CYCS, DCN, DDB1, DDT, DDX19A, DDX39B, DES, DGLUCY, DLAT, DLD, DLST, DMD, DPYSL2, DPYSL3, DUSP3, DYNC1H1, ECH1, ECHS1, ECI1, EEF1A1, EEF1B2, EEF1G, EHD1, EHD2, EIF3A, EIF4A1, ENDOD1, ENO1, ENO2, ENO3, EPB41L2, EPHX1, ESD, ESYT1, ETFA, ETFDH, F13A1, FABP3, FABP4, FAM162A, FBN1, FBP2, FGG, FH, FHL1, FHL3, FHOD1, FITM1, FKBP3, FLNA, FLNC, FN1, FTL, FUNDC2, GAMT, GANAB, GAPDH, GBE1, GDI2, GLO1, GLUD1, GNAI2, GNB4, GOT1, GOT2, GPD1L, GPD2, GPI, GPT, GPX3, GSN, GSR, GSTM2, GSTO1, GYG1, GYS1, H1-0, H1-4, H2AC4, H2AX, H2BC13, H2BC17, H3-3A, H3-7, H4C1, HADH, HADHA, HADHB, HAGH, HBA1, HBB, HBD, HBG1, HDHD2, HHATL, HIBADH, HINT1, HK1, HNRNPA1, HNRNPA2B1, HNRNPA3, HNRNPC, HNRNPD, HNRNPK, HNRNPU, HPX, HRC, HRG, HSD17B10, HSDL2, HSP90AA1, HSP90AB1, HSP90B1, HSPA1A, HSPA2, HSPA5, HSPB2, HSPB6, HSPB8, HSPE1, IDH1, IDH2, IDH3A, IGLL5, ILK, IMMT, ITIH1, JPH1, JPH2, JSRP1, KCTD12, KNG1, KPNB1, KRT1, LAMA2, LAMA5, LANCL1, LAP3, LASP1, LCP1, LDB3, LDHA, LDHB, LGALS1, LGALS3, LMAN1, LMCD1, LMNA, LMOD3, LOC102724023, LRPPRC, LRRC47, LRRCC1, LUM, MACROD1, MAOA, MAOB, MAPK1, MAPRE2, MB, MDH1, MDH2, MGST3, MIF, MSN, MT-ATP6, MT-CO1, MT-CO2, MT-CYB, MT-ND2, MYBPC1, MYBPC2, MYH1, MYH11, MYH13, MYH2, MYH4, MYH8, MYH9, MYL1, MYL11, MYL12A, MYL6, MYL9, MYLK2, MYOM1, MYOM2, MYOT, MYOZ1, MYOZ3, MYPN, NACA, NAP1L1, NAP1L4, NAPA, NDRG2, NDST1, NDUFA10, NDUFA12, NDUFA13, NDUFA5, NDUFA6, NDUFA7, NDUFA8, NDUFA9, NDUFB10, NDUFB4, NDUFB5, NDUFB8, NDUFB9, NDUFC2, NDUFS1, NDUFS2, NDUFS3, NDUFS4, NDUFS5, NDUFS8, NDUFV1, NDUFV2, NEB, NES, NID2, NIPSNAP2, NIPSNAP3A, NIPSNAP3B, NME1-NME2, NNMT, NNT, NPEPPS, NT5C3A, NUCLEOLIN, NUMA1, OBSCN, OGDH, OGN, OLA1, OXCT1, P4HB, PACSIN3, PAFAH1B1, PAFAH1B2, PARK7, PCBP1, PCBP2, PCMT1, PDHA1, PDHB, PDHX, PDIA3, PDIA6, PDLIM3, PDLIM5, PDLIM7, PEBP1, PFKM, PFN1, PGAM1, PGAM2, PGD, PGK1, PGM1, PGM5, PHB1, PHB2, PHKA1, PHKB, PHPT1, PKM, PLEC, PLIN3, PLS3, POSTN, POTEI, PPIA, PPIB, PPP2R2A, PPP3CA, PRDX1, PRDX2, PRDX3, PRDX5, PRELP, PREP, PRKACA, PRKAR1A, PRKAR2A, PRKCSH, PRSS1, PSMA1, PSMA2, PSMA4, PSMB2, PSMB3, PSMB5, PSMC5, PSMD2, PSMD3, PSME1, PSME2, PTPA, PURA, PYGL, PYGM, QDPR, RAB11B, RAB1B, RAB5B, RABEP1, RAC1, RACK1, RALA, RAN, RAP1A, RDX, RHOA, RNF123, RPL27, RPL27A, RPL5, RPL7, RPLP1, RPS10, RPS15A, RPS16, RPS3, RPS4X, RPS9, RTN2, RTN3, RYR1, S100A10, S100A13, S100A4, S100A6, S100A9, SAMM50, SAR1B, SDHA, SDHB, SELENBP1, SEPTIN7, SERPINA1, SERPINC1, SERPINF1, SERPING1, SERPINH1, SGCA, SGCB, SGCG, SH3BGR, SH3BGRL, SH3BGRL3, SLC25A11, SLC25A12, SLC25A3, SLC25A4, SLMAP, SMPX, SMTNL1, SMYD1, SNTA1, SPEG, SPTAN1, SPTBN1, SRI, SRL, ST13, STAT1, STBD1, STOM, SUCLA2, SUCLG1, SYNM, SYNPO, SYNPO2, SYNPO2L, SYPL2, TAGLN, TAGLN2, TALDO1, TCAP, TF, TGFBI, TGM2, TINAGL1, TKT, TLN1, TMEM143, TMEM205, TMEM38A, TMEM43, TMOD1, TMOD4, TNNC2, TNNI2, TNNT3, TNXB, TPI1, TPM1, TPM2, TPM3, TPM4, TPSB2, TRDN, TRIM72, TTN, TTR, TUBA1C, TUBA4A, TUBB, TUBB4B, TUBB6, TUFM, TWF2, TXN, TXNL1, TYMP, UBA1, UBE2N, UCHL1, UGP2, UQCR10, UQCRB, UQCRC1, UQCRC2, UQCRFS1, UQCRQ, USP14, USP5, VAPB, VCL, VCP, VDAC1, VDAC2, VDAC3, VIM, WARS1, WDR11, XRCC5, YBX3, YWHAZ, ZNF648, ZYX

Column: JCSM-16-e13845-s002.xlsx-Full_cohort-Upstream_Regulator
Genes (112): ABCC8, ADAMTS12, AGT, AHR, AIFM1, ALKBH1, ANGPT2, BMP7, BRD4, CASZ1, CAT, CCR2, CD40LG, CD44, CEBPA, CEBPB, COL6A1, CPT1C, CR1L, DAP3, DMD, EBI3, EDN1, EGF, EGFR, ESRRA, F2, F2R, FAS, FGF10, FGF7, GATA4, GATA6, GCK, HAND2, HDAC4, HMGN3, HTT, IFNA2, IFNAR1, IFNG, IGF1R, IGF2BP1, IKBKG, IL4, IL6, INHA, INSR, IPMK, KCNJ11, KDM5A, KLF15, KLF5, LDHB, LGALS1, MALSU1, MAP4K4, MAPK1, MCU, MEF2C, MRPL14, MSTN, MYC, MYCN, MYOD1, NFAT5, NFE2L2, NOTCH2, NR4A1, NR4A3, NRF1, NRG1, NSUN3, OGA, OSM, PDX1, PGR, PKM, PLA2R1, PNPLA2, PPARA, PPARD, PPARGC1A, PPARGC1B, PRKAA1, PRKAA2, PRL, PTCH1, RB1, RETNLB, RICTOR, SEMA7A, SIRT3, SMAD3, SMAD7, SMTNL1, SNAI1, SPDEF, SURF1, TBX5, TCF7L2, TGFB1, TGFB2, TGFBR1, TGFBR2, TNFSF12, TRAP1, TRIM24, TSC2, TWIST1, XBP1, ZEB1

Column: JCSM-16-e13845-s002.xlsx-Subcluster1_11pat-Upstream_Regulator
Genes (974): ABCA1, ABCB4, ABCB6, ABCC8, ACE, ACLY, ACOX1, ACTB, ACTG1, ADAM10, ADAM12, ADAM15, ADAM17, ADAMTS12, ADAMTSL2, ADAR, ADCYAP1, ADIPOQ, ADIPOR1, ADM2, ADORA2A, AEBP1, AGPAT2, AGT, AGTR1, AGTR2, AGTRAP, AHR, AHSG, AIFM1, AKAP11, AKT1, AKT2, AKT3, ALB, ALDH1A1, ALDH1A2, ALKBH1, ALKBH7, ALOX5, AMBRA1, ANGPT2, ANXA1, APC, APLN, APOA1, APOC3, APOE, APP, AQP1, AR, ARHGAP5, ARID1A, ARL6IP1, ARNT, ARNT2, ASXL1, ASXL2, ATF3, ATF4, ATF6, ATG5, ATG7, ATM, ATP2B2, ATP7B, AVP, BACE1, BACH1, BANF1, BCAP31, BCL6, BDNF, BECN1, BHLHE40, BMP10, BMP6, BMP7, BMPR2, BRCA1, BRD4, C1QA, C1QBP, C3, C3AR1, C5, C5AR1, CA4, CA9, CAB39L, CACNA1C, CALCA, CALR, CAMK2D, CASP1, CASR, CASZ1, CAT, CAV1, CCAR2, CCL5, CCM2, CCN2, CCN4, CCNC, CCND1, CCR2, CD274, CD28, CD300LF, CD36, CD38, CD40, CD40LG, CD44, CDC42, CDH1, CDH11, CDH2, CDK6, CDKN1A, CDKN1B, CDKN2A, CDKN2B, CEBPA, CEBPB, CEBPD, CENPN, CETP, CFB, CFTR, CHCHD3, CHD8, CHIT1, CHKB, CHUK, CIDEC, CIITA, CIP2A, CLCF1, CLDN7, CLIC4, CLPB, CLPP, CLU, CLUH, CMA1, CMTM3, CNGA3, CNR1, CNTF, COL18A1, COL5A1, COL6A1, COL9A1, COLQ, COMMD1, COPS5, CPT1B, CPT1C, CR1L, CREB3, CREB3L1, CREB3L2, CREBBP, CRP, CRTC2, CSF1, CSF2, CST5, CTBP1, CTF1, CTNNB1, CTSB, CUL3, CUL4B, CX3CL1, CX3CR1, CXCL12, CXCL8, CYB561A3, CYB5R4, DAG1, DAP3, DAXX, DBI, DCN, DDX3X, DDX5, DHPS, DHX36, DICER1, DIO2, DKK1, DLX1, DMD, DNM1L, DNMT1, DNMT3A, DNMT3B, DSG2, DUSP1, DUSP10, DYRK1B, DYSF, E2F1, E2F3, EBF1, EBI3, EDN1, EGF, EGFR, EGR1, EGR2, EHD1, EHD2, EHMT2, EIF2AK3, EIF2AK4, EIF4E, EIF6, ELAC2, ELAVL1, ELOVL3, EN1, EP300, EPAS1, EPO, EPRS1, ERBB2, ERBB3, ERBB4, ERG, ERN1, ESR1, ESR2, ESRRA, ESRRG, ETV5, ETV6, EXT1, EZH2, F2, F2R, F3, FABP1, FABP4, FAM117B, FAM3C, FAN1, FAS, FASN, FBN1, FBXO32, FBXW7, FDFT1, FDX1, FERMT2, FEV, FFAR1, FGF1, FGF10, FGF2, FGF21, FGF7, FGF8, FGFR1, FGFR3, FKBP10, FLCN, FLI1, FLT1, FMN2, FMR1, FN1, FNDC5, FNIP1, FOS, FOXA1, FOXA2, FOXC1, FOXC2, FOXF2, FOXM1, FOXO1, FOXO3, FOXO4, FOXP4, FREY1, FST, FSTL1, FTO, FUS, FZD8, GABPA, GAPDH, GAST, GATA1, GATA4, GATA6, GCG, GCK, GDNF, GFER, GLI1, GLIS1, GNA12, GPER1, GPI, GPR151, GPX1, GPX4, GPX5, GRIN1, GRIN2A, GRN, GSN, GSR, GSTO1, GUCY1B1, H2AX, HAND2, HAVCR1, HAX1, HBEGF, HCAR1, HDAC1, HDAC4, HDAC5, HEY1, HEY2, HFE, HGF, HIBCH, HIF1A, HIPK2, HK2, HMG20A, HMGA1, HMOX1, HNF1A, HNF1B, HNF4A, HNF4G, HNRNPA1, HNRNPA2B1, HNRNPAB, HNRNPU, HOXA10, HOXA4, HOXA9, HPN, HRAS, HRH3, HSD11B1, HSF1, HSF2, HSP90B1, HSPA5, HSPA9, HSPB8, HTT, HUWE1, IDH1, IDH2, IFNA2, IFNAR1, IFNG, IFNGR1, IFNL1, IFRD1, IFT88, IGBP1, IGF1, IGF1R, IGF2BP1, IGFBP5, IHH, IKBKB, IKBKE, IKBKG, IKZF1, IKZF3, IL10RA, IL11, IL13, IL15, IL17A, IL17RA, IL1A, IL1B, IL1R1, IL2, IL20, IL22, IL23A, IL27, IL3, IL33, IL4, IL5, IL6, IL6R, IL6ST, IL9, ILK, IMMT, INHA, INHBA, INPP5D, INS, INSIG1, INSR, IPMK, IRAK3, IREB2, IRF1, IRF2, IRF2BP2, IRF4, IRGM, IRS1, IRS2, ISG15, ITGAV, ITGB1, ITGB2, ITGB3, ITGB5, ITGB6, JAG1, JAK1, JAK2, JUN, JUNB, KAT2A, KAT2B, KAT5, KCNIP3, KCNJ11, KCNJ2, KCNK9, KDM1A, KDM3A, KDM4B, KDM5A, KDM6A, KDM8, KIF4A, KITLG, KL, KLF1, KLF11, KLF15, KLF2, KLF3, KLF4, KLF5, KLF6, KMT2D, KRAS, LACTB, LAMA4, LAMP2, LAPTM5, LARP1, LCAT, LCK, LCN2, LDB1, LDHA, LDHB, LDLR, LEP, LEPR, LGALS1, LGALS3, LIF, LILRB1, LIMS1, LIMS2, LIN28A, LIPA, LIPE, LMNA, LMO2, LONP1, LPIN1, LPL, LRP1, LRP6, LRPPRC, LTBP2, MACROH2A1, MAFB, MAGI1, MALSU1, MANF, MAP2K1, MAP3K12, MAP3K14, MAP3K7, MAP4K4, MAPK1, MAPK11, MAPK14, MAPK9, MAPT, MASTL, MAT1A, MBNL1, MBNL2, MCU, MDK, MDM4, MECP2, MED1, MED13, MED28, MEF2A, MEF2C, MEF2D, MET, METTL3, MFGE8, MFSD2A, MGP, MITF, MKNK1, MLXIPL, MMP11, MMP2, MMP3, MMP9, MNT, MRPL12, MRPL14, MRTFA, MRTFB, MSI2, MSTN, MTOR, MTTP, MUC1, MXD1, MYB, MYC, MYCL, MYCN, MYO1B, MYO1C, MYO6, MYOC, MYOCD, MYOD1, MYRF, NAA10, NAMPT, NCOA1, NCOA2, NCOA3, NCOA4, NEUROG1, NF1, NFAT5, NFE2L2, NFIA, NFIC, NFIX, NFKB1, NFKBIA, NFYA, NFYC, NGEF, NGF, NKX2-3, NLRX1, NONO, NOS2, NOS3, NOSTRIN, NOTCH1, NOTCH2, NOTCH3, NOTCH4, NOX4, NPC1, NPPB, NPR1, NQO1, NR0B2, NR1D1, NR1D2, NR1H3, NR1H4, NR1I2, NR1I3, NR2C2, NR2F1, NR3C1, NR3C2, NR4A1, NR4A2, NR4A3, NR5A2, NRAS, NRF1, NRG1, NRIP1, NRP1, NSUN3, NSUN6, NTF3, NTRK1, NTRK3, NUBPL, NUPR1, OGA, OGT, OMA1, ORAI1, OSM, OTX2, OVOL2, OXT, P2RX4, P2RY6, PADI2, PAK2, PALMD, PAPOLA, PARK7, PAX5, PCK1, PDCD10, PDGFB, PDGFRB, PDK4, PDLIM2, PDX1, PEAR1, PEX5, PGR, PGRMC2, PHF6, PHGDH, PIAS3, PIK3C3, PIK3R1, PIM1, PIN1, PITX2, PIWIL4, PKD1, PKM, PLA2R1, PLAG1, PLAU, PLAUR, PLCG1, PLCG2, PLG, PLIN5, PML, PNPLA2, POLR3G, POR, POSTN, POU2AF1, POU4F2, PPARA, PPARD, PPARG, PPARGC1A, PPARGC1B, PPOX, PPP2CA, PPP3CA, PPP3R1, PRDM1, PRDM16, PREX1, PRKAA1, PRKAA2, PRKAR1A, PRKCA, PRKCB, PRKD1, PRKG1, PRKN, PRL, PRMT1, PRMT5, PRNP, PROM1, PSEN1, PSEN2, PSMB11, PSMD10, PSME3, PTBP1, PTCD1, PTCH1, PTEN, PTGS2, PTH, PTK2, PTN, PTP4A1, PTPN3, PTPRR, PTX3, QKI, RAB2A, RAC1, RAD51, RAF1, RARA, RARB, RASSF1, RB1, RBPJ, RCAN1, RCN3, REL, RELA, RELB, REN, RET, RETNLB, RFX5, RGS2, RHEB, RHO, RHOA, RICTOR, RIGI, RNASEH2B, RNF5, ROCK1, ROCK2, ROR1, RORA, RORC, RPL13A, RPSA, RPTOR, RRAS2, RTN4, RUNX1, RUNX2, RUNX3, RXRA, RXRB, RYR1, S100A10, S100A4, S100A9, S1PR4, SACK1A, SAFB, SALL4, SAMD8, SATB1, SAV1, SCAP, SCARB1, SCGB1A1, SCN1B, SDCBP, SDHB, SELENOS, SEMA7A, SENP1, SENP3, SERPINA1, SERPINE1, SERPINF1, SERTAD2, SETD2, SF1, SFRP1, SFTPA1, SIAH2, SIGLEC8, SIM1, SIRT1, SIRT3, SIRT6, SIX1, SIX2, SKIC2, SKIL, SKP2, SLC13A1, SLC15A4, SLC22A5, SLC27A2, SLC2A3, SLC2A4, SLC40A1, SMAD2, SMAD3, SMAD4, SMAD7, SMARCA4, SMARCA5, SMARCAL1, SMARCB1, SMPD1, SMTNL1, SMYD1, SNAI1, SNAI2, SNCA, SORL1, SOST, SOX11, SOX6, SOX9, SP1, SP110, SP3, SPARC, SPDEF, SPHK1, SPNS2, SPP1, SPRING1, SPTBN1, SRC, SREBF1, SREBF2, SRF, SRSF1, SRSF2, SSBP1, SSTR2, STAR, STAT1, STAT3, STAT4, STAT5A, STAT5B, STAT6, STEAP3, STING1, STK11, STK26, STK40, STUB1, STX18, SUB1, SUCNR1, SUMO1, SUMO2, SUMO3, SUPT16H, SURF1, SYT11, SYVN1, TAFAZZIN, TAL1, TARBP2, TARDBP, TBX3, TBX5, TCF7L2, TEAD1, TEAD2, TEAD3, TEAD4, TEK, TET2, TFAM, TFE3, TFPI2, TFRC, TGFB1, TGFB2, TGFB3, TGFBR1, TGFBR2, TGM2, THBS1, THBS2, THBS4, THEM6, THRA, THRB, THY1, TIAM1, TLE3, TLR4, TNC, TNF, TNFAIP6, TNFSF11, TNFSF12, TNFSF15, TNFSF8, TNIP1, TOP1MT, TOR1AIP1, TP53, TP63, TP73, TRAF3IP2, TRAIP, TRAP1, TRAPPC1, TRDN, TREM2, TREX1, TRIB1, TRIM2, TRIM21, TRIM24, TRIM38, TRPA1, TRPM2, TRPV4, TSC1, TSC2, TSPO, TWIST1, TWIST2, TWNK, TXN, TXNDC5, TXNIP, TXNRD1, TYK2, UBA1, UBD, UBE2I, UCHL1, UCP1, USF1, USF2, USP38, USP7, USP8, VCAN, VDR, VEGFA, VEGFB, VHL, VWF, WDFY2, WNT1, WNT10B, WNT11, WNT16, WNT3A, WNT5A, WNT5B, WT1, WTAP, WWTR1, XBP1, YAP1, YARS2, YWHAZ, YY1, ZBTB20, ZBTB7B, ZC3H10, ZC3H11A, ZC3H13, ZC3HAV1, ZEB1, ZHX2, ZNF106

Column: JCSM-16-e13845-s002.xlsx-Subcluster2_17pat-Upstream_Regulator
Genes (354): ACOX1, ADAM17, ADAMTSL2, ADAR, AGT, AHR, AKT1, ANGPT2, ANXA1, APLN, APP, AR, ARID1A, ARNT2, ATF4, ATF6, ATG5, ATG7, BANF1, BDNF, BHLHE40, BMP4, BMP7, BRD4, C1QA, CALR, CCND1, CCR2, CD28, CD38, CD40, CD40LG, CD44, CDKN1A, CDKN2A, CEBPA, CEBPB, CEBPD, CGA, CIITA, CIP2A, CITED2, CLCF1, CLUH, CNTF, COL5A1, COPS5, CPT1B, CREB1, CREB3, CREBBP, CSF1, CSF2, CST5, CTNNB1, CXCL12, DDX5, DKK1, DMD, DNMT3A, DNMT3B, DUSP1, E2F1, EBI3, EDN1, EGF, EGFR, EGR2, EGR3, EIF2AK3, EIF4E, EIF6, ELAVL1, EOMES, EP300, EPAS1, ERBB2, ERBB3, ERN1, ESR1, ESR2, ESRRA, ESRRG, ETS1, ETV5, ETV6, EZH2, F2, F2R, F3, FAS, FBXO32, FGF10, FGF2, FGF21, FGF7, FGFR1, FKBP10, FLCN, FLT1, FN1, FNDC5, FOS, FOXA1, FOXA2, FOXC1, FOXO1, FREY1, GABARAP, GABARAPL1, GABARAPL2, GATA4, GDF2, GLI1, HAND2, HAVCR1, HDAC4, HFE, HGF, HIBCH, HIF1A, HMGA1, HMOX1, HNF1A, HNF4A, HOXA10, HRAS, HSF1, HSP90B1, HSPA5, HTT, IFNA2, IFNAR1, IFNB1, IFNG, IFNL1, IGBP1, IGF1, IGF1R, IGF2BP1, IKBKE, IL10RA, IL15, IL17A, IL1A, IL1B, IL2, IL27, IL3, IL33, IL4, IL5, IL6, IL9, INHA, INSR, IPMK, IRF1, IRF2, IRF7, IRGM, IRS1, IRS2, ISG15, ITGB1, JAG1, JUN, KAT2A, KAT5, KDM1A, KDM5A, KLF3, KLF6, KMT2D, KRAS, LARP1, LCN2, LDB1, LEF1, LEP, LIPE, LMNA, LMO2, LYN, MAFB, MAP2K1, MAP4K4, MAPK1, MAPK14, MEF2C, METTL3, MKNK1, MRTFA, MRTFB, MSTN, MTOR, MUC1, MYC, MYCN, MYO6, MYOCD, MYOD1, NCOA2, NCOA5, NFE2L2, NFIA, NFIC, NFKB1, NFYC, NGF, NKX2-3, NLRP3, NONO, NOS2, NOTCH2, NOTCH3, NOX4, NPM1, NR1H4, NR3C1, NR3C2, NR4A1, NR4A3, NRAS, NRG1, NTF3, NTRK1, NTRK3, OGA, OSM, PARP1, PDLIM2, PDX1, PEAR1, PGR, PIK3R1, PITX2, PIWIL4, PLAU, PLG, PML, POU2AF1, POU4F2, PPARG, PPARGC1A, PPP2CA, PPP3CA, PRDM1, PRKAA2, PRKN, PRL, PRNP, PSEN1, PTGS2, PTP4A1, QKI, RARA, RB1, RBPJ, REL, RELA, RELB, RET, RETNLB, RHOA, RICTOR, RNASEH2B, ROCK2, RPSA, RRAS2, RXRA, S100A10, S100A9, SALL4, SCN1B, SENP3, SERPINE1, SIM1, SIRT1, SIRT3, SIX1, SLC15A4, SMAD2, SMAD3, SMAD7, SMARCA4, SMARCAL1, SMPD1, SMTNL1, SNAI2, SORL1, SOX6, SP1, SP3, SPARC, SPDEF, SPP1, SREBF1, SREBF2, SRF, STAT1, STAT4, STAT5A, STAT5B, STAT6, STING1, SUCNR1, SUPT16H, SYVN1, TAFAZZIN, TARBP2, TBX3, TBX5, TCF7L2, TEAD1, TEAD3, TEAD4, TFRC, TGFB1, TGFB2, TGFBR1, TGFBR2, TGM2, THRA, TLR4, TNF, TOR1AIP1, TP53, TP63, TRAPPC1, TREX1, TRIM21, TRIM24, TRIM38, TSC1, TSC2, TSPO, TWIST1, TYK2, UBA1, UCHL1, UCP1, USP8, VCAN, VEGFA, WNT3A, WNT5A, WT1, XBP1, YAP1, YY1, ZBTB20, ZEB1, ZHX2
